Paper: PMC11494300
Source: Rummagene, which extracts columns of genes from supplementary tables. Genes are given as human symbols even where the study used another organism, and not in the table's order.

Column: pnas.2414768121.sapp.pdf-9-Interactor
Genes (39): RPL11 NUCLEOLIN MYCBP2 PPP2R1A AIFM1 AHCY PLCG1 PSMC2 C4A KPNB1 HBA1 BBLN PPP2R2A RSL1D1 IPO4 SAAL1 ILKAP RPL24 SPTLC1 HAX1 CPSF6 FLNA EXOC5 EIF2B2 CSNK2A1 CCT5 DDX20 DNAJB6 SUN2 EFTUD2 RPS10 FANCI IPO7 RPL4 UXS1 CSE1L IPO11 PSMC1 XPOT

Column: pnas.2414768121.sapp.pdf-10-Interactor
Genes (43): RARS1 FAF2 IPO9 APOA1 RPL27 IPO8 LBR RPL36A HSPA6 RTN3 AUP1 PGRMC1 ESS2 THADA TNPO2 SRSF3 SF3A1 XPO1 ENO1 SNX4 CFTR PUF60 RPS24 GTF2I NDUFS3 COPB1 UBE3C TUBGCP2 PSMD2 TFIP11 SYS1 DARS1 SKP1 GNB1 PRPF6 SLC25A6 RPL3 KCTD3 TNPO3 RPS19 TBC1D4 SURF4 SNRPB2

Column: pnas.2414768121.sapp.pdf-16-Interactor
Genes (42): ATP6V0D1 CKAP4 NUP93 NDUFA5 MARS1 EIF3E PSMD1 XIAP FLOT1 TECR VCP MTDH CANX NAP1L1 RBMX UBA52 H1-4 RCN2 RPL13A CLPX SRP9 WNK1 MRPS27 TUBB1 WRNIP1 ATAD3A KPNA2 BAG2 YWHAQ DYNC1LI1 CLPB DIAPH1 SEC61A1 OAT ARHGEF2 SNRPD1 XRN2 CDKN2A STAU1 RSRC1 SDF4 PSMA1

Column: pnas.2414768121.sapp.pdf-22-Interactor
Genes (41): RPS6KA2 FLG CHD4 PSMC4 MCCC2 MICOS13 CNN3 COPG1 POLG ATP1A1 HACD3 HNRNPK HELLS USP9X PCNA SMC2 FANCD2 WDR83 RAB10 FLOT2 PELO ATP2A2 RPL32 HSD17B11 DDX17 SNW1 AGK TNPO1 ACADM IARS1 EXOSC6 AP2B1 CIAO2B TCOF1 MAP4K4 PYCR1 VPS35 ERLIN1 SLC25A11 HEATR1 CYCS

Column: pnas.2414768121.sapp.pdf-28-Interactor
Genes (41): HSPE1 C6orf47 ALDOA NUDT16L1 SNRNP200 EEF1B2 DDX21 LUC7L3 PSMA3 PTMA LRPAP1 ARID4A ATP5PD EIF3C DHX15 TUBA4A GGCT PSMC5 SRSF1 CLPTM1 NUDT21 SMARCC2 NUDC RBM25 PSMC6 HSPB1 SRP14 TRMT112 PRMT5 ERP44 NDUFA8 RSRC2 PPFIA3 CWC25 HSDL2 SPAG9 PPP6R3 C1orf35 LYAR PSMD3 CEP170

Column: pnas.2414768121.sapp.pdf-34-Interactor
Genes (31): PRPF40A DYNC1LI2 DCXR SLC16A1 ARHGEF1 ABCD3 HTATSF1 LYZ FN1 CNOT1 SPTLC2 RPN1 DNAJA3 MARK2 PRDX6 MAGED1 CAD OGFR HNRNPM HSPA4 SLC25A1 ALDH18A1 SYNCRIP ERLIN2 SF3A3 SNRPB TNRC6B RPL15 PRPF19 RAB11A SMARCD1
